Source: Rummagene, which extracts columns of genes from supplementary tables. Genes are given as human symbols even where the study used another organism, and not in the table's order.

Genes (8): DRGX IGLON5 XK PRPF39 FRMPD4 ZNF491 RIMS4 ESRRG
Column: media-7.pdf-1-NA
Caption: there was differential DNAm at other CpGs loci after 6 h exposure at 32°C (**Supplementary Table 6**)  Supplementary Table 6: List of differentially methylated locations from EPIC DNAm array

Genes (6): IL2RB XK JAKMIP3 CHRM1 CSMD1 SLC45A4
Column: media-7.pdf-2-Unnamed_0
Caption: there was differential DNAm at other CpGs loci after 6 h exposure at 32°C (**Supplementary Table 6**)  Supplementary Table 6: List of differentially methylated locations from EPIC DNAm array

Genes (6): TRIP4 DCDC1 SLCO2A1 XK KCTD17 DCSTAMP
Column: media-7.pdf-3-Unnamed_0
Caption: there was differential DNAm at other CpGs loci after 6 h exposure at 32°C (**Supplementary Table 6**)  Supplementary Table 6: List of differentially methylated locations from EPIC DNAm array

Genes (31): CCDC59 LILRB5 ZNF813 ULBP1 DDA1 EIF5B ANKZF1 ZDHHC21 UVRAG PTPN11 GPR18 KAT5 CCDC73 ZFHX2 PTGS2 GFOD2 CGB1 DUS4L MMUT GATAD2A LRRC26 HRC RAB11FIP5 LACTB KAZALD1 SCGB3A2 SLC18A3 ZNF260 MNS1 ATXN10 MUC15
Column: media-4.pdf-0-STXBP1
Caption: all genes that had a −Log10(RRA) score above 2.5 to not miss possible regulators (**Supplementary Table 3**)  Supplementary Table 3: Top candidate genes found enriched in mutation screening

Genes (35): PDK1 DMRTA2 FBXW9 RNF175 KRT86 MRPL28 OMA1 PAX3 RIF1 OC90 PRY CEMIP SMYD5 RAD54L2 SH3BP2 KISS1R MROH9 RSPRY1 SFTPA2 MMP17 SLC22A9 KRT77 CTDSPL DMRT1 TYR ZNF579 BMPR1A USP28 DCTN5 SERPINB4 SAR1B SKIC3 SGCB TRMT44 CXorf58
Column: media-4.pdf-1-ZNF829
Caption: all genes that had a −Log10(RRA) score above 2.5 to not miss possible regulators (**Supplementary Table 3**)  Supplementary Table 3: Top candidate genes found enriched in mutation screening

Genes (35): CTC1 MAP4K5 KRTAP1-5 DLEC1 TLR3 DSG3 KRT34 VAV1 GLMP RGS9 GRID2IP CBLN2 STX3 COQ3 RHO STEAP1 ZFP36L2 HSPA4L RPL13 RFXANK ATF2 IER3IP1 JTB SLC2A4RG ARPIN-AP3S2 DDX20 SH3GLB2 SKIC8 SARAF LY6G6C SMCO4 HHEX MYPOP ARHGAP25 MBLAC1
Column: media-4.pdf-2-OR52J3
Caption: all genes that had a −Log10(RRA) score above 2.5 to not miss possible regulators (**Supplementary Table 3**)  Supplementary Table 3: Top candidate genes found enriched in mutation screening

Genes (36): RASD1 DYDC2 C9orf152 UNC5B NOG EAPP ZG16B GSTA1 GSTM5 GCDH TRMT61B TENT4A ACE KCP TYRO3 EXOC3L1 ZNF319 MRPL53 PON3 FLAD1 MEMO1 SOCS4 HECW2 ABTB1 PGAP3 FIG4 PPP1R9B IGF2BP1 NXPE1 MED11 CLEC2L ZNF622 GNA15 HRNR TPSG1 MAST2
Column: media-4.pdf-3-EYS
Caption: all genes that had a −Log10(RRA) score above 2.5 to not miss possible regulators (**Supplementary Table 3**)  Supplementary Table 3: Top candidate genes found enriched in mutation screening

Genes (29): HBQ1 GRHL3 PLK2 SNX7 SNIP1 SMPD1 PXMP2 CSF1 MYO1A SCUBE2 C1RL NOC3L COL1A1 TMED2 CALHM2 BTBD8 RASGRF1 KLF4 LY6G6F CABP4 CD59 CPA3 AKT3 XTBD1 WHR1 ARHGAP12 TNRC6C RGPD3 STX2
Column: media-4.pdf-4-MAN2B2
Caption: all genes that had a −Log10(RRA) score above 2.5 to not miss possible regulators (**Supplementary Table 3**)  Supplementary Table 3: Top candidate genes found enriched in mutation screening

Genes (34): SH3GLB1 RBM8A OR6N2 NCR2 MIOS BEST2 NKTR CEP70 PCDHAC2 CNPY4 NR2F6 TAL2 POU5F2 OR7C2 TBCC NXNL1 MATR3 HDAC6 RAD21 EPHA5 WWP1 MAP2K1 PEX26 KCNK12 LTK GAGE12J GJD4 ANKRD11 CH25H OARD1 PTGDS NID2 OR2T3 TDP1
Column: media-4.pdf-5-MAP4K1
Caption: all genes that had a −Log10(RRA) score above 2.5 to not miss possible regulators (**Supplementary Table 3**)  Supplementary Table 3: Top candidate genes found enriched in mutation screening

Genes (36): CRCP CHMP4C MRPL32 CYP4F2 NIFK KRTAP4-5 PDCD10 TRIM54 USP38 UCKL1 MEI1 MIMS1 RASSF5 TNFRSF25 LYRM7 CAPN11 NCAPD3 VDAC2 ZNF660 RFNG DISP2 TBKBP1 GMPPA MSLN PARP12 NAV3 ENPP3 CA3 PPP1R3A UBA5 COX5B LIX1 COL14A1 RFX1 RABL6 ABHD18
Column: media-4.pdf-6-hsa-mir-4325
Caption: all genes that had a −Log10(RRA) score above 2.5 to not miss possible regulators (**Supplementary Table 3**)  Supplementary Table 3: Top candidate genes found enriched in mutation screening

Genes (37): ARFGAP1 SNX16 FXR1 VAT1L PPFIA1 ARHGEF6 MAPK15 CRELD2 TULP1 SDR42E1 CREB5 RNF122 SLC75A1 MMP14 RAB6D ERVW-1 STAT5A CDC42BPB RFT1 MYOZ3 PTPRR PTAR1 SAP25 TBL3 DCXR RETREG1 ACTRT2 TRPC5OS DNAJC12 CD244 SLC2A8 C16orf78 PAIP2 VTA1 TFAP2A STAT5B CD274
Column: media-4.pdf-7-PTRH1
Caption: all genes that had a −Log10(RRA) score above 2.5 to not miss possible regulators (**Supplementary Table 3**)  Supplementary Table 3: Top candidate genes found enriched in mutation screening

Genes (34): EID2B NDOR1 BOLA1 DCTN3 CHCHD2 CHST15 FAM227A KY TFDP2 UQCC6 RFX6 GTF2E1 MYOZ1 OR5D16 NGDN DEPDC1B KIAA0319 DAGLB NUDT15 CTSF ADRA2B CMTM2 RAB27B RTEL1 DGKE RPS8 SLC13A1 PACSIN2 RPL32 GPD1L NRAS TRAF5 DFFB FKBP15
Column: media-4.pdf-8-DEFB132
Caption: all genes that had a −Log10(RRA) score above 2.5 to not miss possible regulators (**Supplementary Table 3**)  Supplementary Table 3: Top candidate genes found enriched in mutation screening

Genes (35): ABCA9 EGFL7 LAMC3 ISCA2 WDR81 LRCH4 MTX3 GPR39 CLEC6A PIAS3 TEX15 GON4L NTNG2 POU3F2 TOR1A SLC1A2 NOL4L CCL3 TMEM216 NCOA4 DPYSL3 RAD51AP1 MLYCD LIAT1 LTA4H B4GALNT3 VPS29 GNG11 BCO2 KLHDC3 FOXE1 PLEKHH1 PTP4A1 KCNQ5 ABHD8
Column: media-4.pdf-9-ARID1A
Caption: all genes that had a −Log10(RRA) score above 2.5 to not miss possible regulators (**Supplementary Table 3**)  Supplementary Table 3: Top candidate genes found enriched in mutation screening

Genes (39): TLR9 CYP2R1 GLG1 HRK GATA2 CARD19 ZNF23 BGN MIER2 OST4 BTN2A1 NSF ARL6IP5 ATM MARCHF6 ARK2C CENPA SVOP GORAB TOM1 CPNE6 SLC25A51 PRLR GATA1 RNF214 TUBB4A HRAS HMGCR DNMBP ODAPH BTLA NMU RIMBP3C IRF2BP1 MT4 TMEM134 DCAKD SPDYA DNM1L
Column: media-4.pdf-10-RPS15
Caption: all genes that had a −Log10(RRA) score above 2.5 to not miss possible regulators (**Supplementary Table 3**)  Supplementary Table 3: Top candidate genes found enriched in mutation screening

Genes (34): KIF13B TRIM36 DLG3 RNASE2 PRKCE HNRNPUL1 NKX6-2 PGAP1 THUMPD1 FAM32A SNX22 TBC1D22B C3orf80 SPTAN1 AMBN TOR2A SIGLEC8 PSMA5 HNRNPDL MS4A3 CRTAC1 NLGN3 LEO1 TLL2 ARRDC3 PTAFR FKBP8 MICAL2 TRIL KLK2 LCK SCAF11 PRAMEF22 TAF13
Column: media-4.pdf-11-OR2M5
Caption: all genes that had a −Log10(RRA) score above 2.5 to not miss possible regulators (**Supplementary Table 3**)  Supplementary Table 3: Top candidate genes found enriched in mutation screening

Paper: PMC10274674
